Paper: PMC12259872
Source: Rummagene, which extracts columns of genes from supplementary tables. Genes are given as human symbols even where the study used another organism, and not in the table's order.

Column: 41598_2025_11164_MOESM7_ESM.pdf-0-Alternate_ID
Genes (45): ACACA ADAM10 ALCAM CCT5 CD44 CDH1 CEMIP2 DSG2 DSP EPHA2 EPPK1 ERBB2 FASN ITGA3 ITGA6 ITGAV ITGB1 ITGB4 ITGB5 KRT13 KRT18 KRT19 KRT7 KRT8 MCCC1 MET MKI67 MUC5AC PC PCCA PLEC PLXNB2 PRKDC PTK7 PTPRB PTPRF PTPRK TCP1 TFRC TUBA1B TUBA3C TUBB TUBB4A TUBB4B UBB

Column: 41598_2025_11164_MOESM7_ESM.pdf-1-ATP1A1
Genes (47): ACE2 ADGRL2 AHNAK ATP1B1 ATP2A2 BANF1 CCN1 CCT2 CCT3 CCT4 CCT6A CCT7 CCT8 CD46 CLTC DCBLD2 EEF1A2 EGFR FLNA GLG1 GTPBP4 H4C4 HNRNPA1 HSP90AA1 HSPA1A HSPA8 ICAM1 IGF1R IL1RAP ITGB6 KIF23 KRT23 KRT4 LGALS3 LSR LY75 MMP15 OCLN PKM PLXNA1 POF1B PROM1 ROR1 RPS3 SDK1 SLC3A2 TOP2A

Column: 41598_2025_11164_MOESM7_ESM.pdf-2-RACK1
Genes (47): ABCD3 ADAM9 ANXA11 ARF3 ARF4 AXL CAD CDH3 CLDN1 CTNND1 DDR1 DDX3X DHX9 DPP4 EPRS1 EZR F11R F3 GOLIM4 HSPG2 IQGAP1 JAG1 LBR MYADM MYH9 MYOF NAT10 NCAM1 NECTIN2 NEO1 NRP1 PCDH1 PRDX6 PVR RAB7A RACGAP1 ROBO1 RPL3 RPL6 RPL7 RPS9 SLC12A2 STARD3 SUN1 SYNE2 TSPAN14 TUFM

Column: 41598_2025_11164_MOESM7_ESM.pdf-3-SYNCRIP
Genes (22): ADGRG6 CDCP1 DAG1 DDX21 DSC2 DYNC1H1 FAT1 H1-5 ITGA1 LDHB LDLR NECTIN3 NECTIN4 PCDHGC3 PTPRJ RAB1A RAB5C RPN1 SLC25A5 SLC25A6 SQSTM1 YBX1

Column: 41598_2025_11164_MOESM7_ESM.pdf-4-Alternate_ID
Genes (45): ACACA ACTB ADAM10 AHNAK ALCAM ATP1A1 ATP1B1 CCT4 CD44 CDH1 DSG2 DSP EGFR EPHA2 ERBB2 FASN HSP90AB1 ITGA2 ITGA3 ITGA6 ITGAV ITGB1 ITGB4 JUP KRT14 KRT16 KRT19 KRT5 KRT6A MCCC1 MET PC PKM PLEC PLXNA1 PLXNB2 PROM1 PTPRF PTPRJ PTPRK SLC3A2 TFRC TUBA1A TUBA3C UBB

Column: 41598_2025_11164_MOESM7_ESM.pdf-5-LY75
Genes (46): ADAM9 ADGRL2 ANXA2 AXL CCN1 CCT2 CCT7 CCT8 CD46 CD59 CEACAM1 CEMIP2 CLTC DPP4 EEF1A1 EPCAM HLA-A HSP90AA1 HSPA1A IL1RAP ITGB5 ITGB6 KRT18 KRT77 KRT8 LDLR LSR MST1R MYH9 MYOF NT5E OCLN PCCA PRKDC PRP4K PRPF40A PTK7 PTPRB RPL6 RPN1 SRRM2 SRSF1 TCP1 TFPI2 TOP1 TUBB

Column: 41598_2025_11164_MOESM7_ESM.pdf-6-LUC7L3
Genes (46): ADGRF1 ANXA1 ANXA4 BCAM CCT3 CCT5 CD55 CP CTNND1 DAG1 DDX46 EEF2 EPHA1 EPHB2 EPHB4 EPRS1 F11R FLG2 H2BC12 HNRNPK HSP90B1 ICAM1 ITGA1 JAG1 KIRREL1 KPRP KRT7 LDHA LMAN2 LRP8 MYADM NEO1 P4HB PCDH1 PGK1 PRDX1 RACK1 ROR1 SPINT1 SPTAN1 SRRM1 SRSF11 SRSF3 ST14 TSPAN14 U2SURP

Column: 41598_2025_11164_MOESM7_ESM.pdf-7-HIST1H2AI
Genes (13): ACE2 ALDH1A3 ATP2A2 GRB7 H1-4 HBA2 HNRNPH1 HSPA9 PHB1 RPS3 TRA2B TRIM25 VDAC3

Column: 41598_2025_11164_MOESM7_ESM.pdf-8-User_Input; 41598_2025_11164_MOESM7_ESM.pdf-8-Mapped_Gene_Symbol
Genes (43): ACE2 ADGRG6 ADGRL2 ALCAM AXL CD46 CDCP1 CDH1 CDH3 CLDN1 DAG1 DCBLD2 DDR1 F11R F3 ICAM1 IL1RAP ITGA1 ITGA6 ITGAV ITGB4 ITGB6 LY75 MET MMP15 NECTIN2 NECTIN3 NECTIN4 NEO1 NRP1 PCDH1 PCDHGC3 PLXNA1 PROM1 PTPRB PTPRF PTPRJ PTPRK PVR ROR1 SDK1 STARD3 TSPAN14

Column: 41598_2025_11164_MOESM7_ESM.pdf-9-ERBB2; 41598_2025_11164_MOESM7_ESM.pdf-9-ERBB2_1
Genes (12): ADAM10 ADAM9 DPP4 FAT1 IGF1R ITGA3 ITGB5 JAG1 MUC5AC MYADM NCAM1 PTK7

Column: 41598_2025_11164_MOESM7_ESM.pdf-10-Unnamed_0; 41598_2025_11164_MOESM7_ESM.pdf-10-Mapped
Genes (43): ACE2 ADAM10 ADGRF1 ADGRL2 ALCAM AXL BCAM CD46 CD55 CDH1 CEACAM1 DAG1 DPP4 EPHA1 ERBB2 F11R GRB7 ICAM1 IL1RAP ITGA1 ITGA2 ITGA6 ITGAV ITGB4 ITGB5 ITGB6 JAG1 LY75 MET MST1R NEO1 NT5E PCDH1 PLXNA1 PROM1 PTPRB PTPRF PTPRJ PTPRK ROR1 SPINT1 TFPI2 TSPAN14

Column: 41598_2025_11164_MOESM7_ESM.pdf-11-ST14; 41598_2025_11164_MOESM7_ESM.pdf-11-ST14_1
Genes (6): ADAM9 EPCAM ITGA3 LRP8 MYADM PTK7
